Gene lists read by software from the paper's tables and supplementary files (Rummagene). Names were converted to human gene symbols, whatever the organism studied; row order is not kept.

Genes (877): BHLHE40, USP1, CDCA3, HK2, GADD45B, SLC2A3, ZDHHC12, DUSP11, RHEB, HNRNPH1, CTTNBP2, HIPK2, SHCBP1, ADGRE2, CCR2, PPIF, FAM162A, AP2S1, NR4A1, DNAJB1, SLC16A3, EPB41L2, B2M, RPS23, NDRG1, DEK, TIMP1, S100B, MAP3K20, BCAT1, AQP9, GLIPR2, SRGN, F13A1, MT2A, GBP1, PTGS2, N4BP2L2, INSIG1, ATP6V0D1, RRM2, SELENOP, DNAJC9, GCHFR, SAMD9, STAT2, CTSD, TMEM167A, C1orf162, GPR34, SMC1A, MND1, SLC31A2, PAK1, TNFSF13B, SMC3, IFI35, HNRNPA2B1, JUNB, CCNB1, VEGFA, DUSP5, H2AC12, SET, ARLN, CDKN2C, PSIP1, SLC16A10, CACNA1A, H3C2, HLA-DRA, ATAD5, RNF213, ENO2, BUB1B, FAM107B, CXCR4, TNFSF10, CSF1, PPM1K, SNRNP25, IFITM2, TPX2, ACTG1, EREG, CSF3R, RBBP7, EIF2AK2, TOMM5, PRR11, EEF1B2, POLR2L, ERO1A, ABL2, BUB3, PRELID1, BCL2A1, NCF2, RNF149, DAPP1, BUB1, CD83, FLNA, FUS, SDC2, SLC25A5, PLOD2, TNIP1, ARPC5, FPR2, SLC11A1, C1QC, SGMS2, ISG15, RNASE4, EFHD2, NRP1, HCFC1R1, OAS1, SLC6A8, H1-10, GRINA, MCF2L, CAPN2, CDCA5, ESCO2, CEBPB, DUSP2, SCD, CCL3, HMGB1, RAB11FIP1, IL7R, ANPEP, LDHB, CENPA, SERPINA1, PCLAF, APLP2, DUSP4, PTTG1, SIVA1, EGR3, P4HA1, TOP2A, S100A4, LTC4S, SMC2, PSME2, CDKN1A, CIITA, IFITM3, CCL3L1, NCAPD2, LGALS12, NMB, CD163, BNIP3, ANXA1, CENPU, DIAPH3, CXCL3, PLSCR1, KNL1, PLIN2, CACNB4, S100A10, RRM1, ADM, CD300E, NDC80, MCUB, SDCBP, YWHAZ, KPNA2, TRA2B, ATP1B3, IFI16, ACSL3, PDGFB, ANXA2, ANKRD28, BNIP3L, FBP1, CDKN3, SERPING1, PMAIP1, BACH1, NCAPG, MCM7, LSM4, PLTP, KLF9, AURKA, MNDA, FOSB, AFF3, CKLF, CFD, NET1, PPP1R15A, IFIT2, PSTPIP2, BHLHE41, THBS1, NASP, PGD, CLEC9A, PDK1, RXRA, PRMT9, KIF22, ARPC4, CH25H, GNLY, SH3BP5, SUZ12, FKBP1A, HELLS, MYO1G, FBXO5, BARD1, SH3BGRL3, EPSTI1, TPI1, FILIP1L, GBE1, STAT1, H2AC6, MT1H, PNP, H4C3, SLC16A6, TXN, ATAD2, H3-3A, MPEG1, TRIM22, MGAT1, NUF2, RBMS1, RGS11, IL6ST, APBB1IP, NCAPH, RPS18, TXNIP, ARL6IP1, DOK2, CLNK, TMPO, EZH2, SPP1, SSB, FOSL2, DDX3X, SLC25A37, SP110, STK17B, CKS2, CCNB2, SCIN, CTNNB1, SDC4, FRMD4A, IL1R2, DDX17, DNMT1, IFI6, IDH2, PRPF38B, LMO2, YWHAG, BRCA1, SRSF5, RBM3, IKZF1, SON, TAMALIN, VCAN, BTG1, HSPA6, MEF2C, VASP, TUBA1B, APOBEC3A, P4HB, FN1, ACTR3, AHNAK, FAM111B, DUSP6, LGALS9, LILRB1, PKM, ALDH1A1, CTSH, RILPL2, APOC1, IFRD1, CAP1, HMGB3, H1-3, ACP5, SLC40A1, LRG1, HJURP, TNF, CLSPN, PGAM1, ADAM28, PSMC3, VPS29, FLT1, FAM111A, DDX5, MRC1, MXD1, CSGALNACT2, CFP, VDAC1, SERPINB9, HLA-DRB1, SDC3, PLK1, OAS2, WARS1, ITGB3BP, SPATS2L, DUT, WSB1, IER3, ADAM19, CD52, MARCKS, ADAR, LTB, SPC25, ASPM, UBE2S, RGS1, EGR1, TLE3, IRF1, JUND, H2AC14, SLC38A1, SPTLC2, INSIG2, CYSTM1, DDX39A, MEGF9, SGO1, UBE2C, TMSB10, TCOF1, CCL4, MIF, IER5, ANXA11, CD1C, BATF3, H2BC9, HAMP, GPCPD1, C1QA, COXFA4L3, RIGI, PRPF40A, TYMS, ZEB2, CD109, ERH, GK, KLF2, PRKCB, TK1, GAPDH, STAB1, HNRNPAB, MCL1, YBX3, PTK2B, H2AC20, SGK1, IFIT1, EMP3, RPS12, RPA3, BIRC5, IQGAP1, RARA, MEF2A, SNRPB, CCL5, GRN, PPP1R14A, LYZ, GPNMB, NAAA, METRNL, LILRB2, PRC1, CST7, PFKP, NAV3, CENPF, MARCKSL1, LSM5, H2AZ2, RAC2, IFI30, H3C4, EIF4EBP1, HLA-DRB5, CD36, BIN1, LIMD2, AHR, SNRPG, LSP1, PCF11, PTPN1, LGALS3, TKT, KIF11, EVI2B, FLT3, H1-5, SAC3D1, FANCI, FCGR2B, MYL12A, CNN2, ARL4A, AP1S2, MX2, NUCKS1, RPSA, RPL28, PSAP, KLF6, SLC1A3, MS4A4A, PIM1, ZFP36, TYMP, FCHO2, GTSE1, RPS7, MICOS10, RPS10, IFI44, SFPQ, FOS, DUSP21, SELL, CTSB, CLEC2B, TUBA1A, SAMD9L, PTMA, MAP1LC3B, SEMA6B, UNC93B1, SIGLEC1, NUSAP1, HBEGF, IRS2, TMIGD3, TAGLN2, IL1A, PTTG1IP, ID2, LDHA, MT1M, PTP4A2, MZT2B, CENPK, SLC2A1, ZYX, TMEM107, LFNG, ANAPC11, HPCAL1, ETS2, CLEC10A, RAB13, MYBL2, EHD1, BIRC3, WDFY4, HLA-DQA2, H2AZ1, TPM3, MBP, MAD2L1, ANP32E, LILRA5, CD69, ARPC2, DBI, HMGN2, HLA-DPB1, MZT2A, H1-4, ATP6V1G1, IRF7, CCNH, SNX3, ISG20, ARGLU1, UBE2L6, CHCHD2, SLA, RPS24, TNS1, CKAP4, KLF4, ADAMDEC1, S100A6, CARHSP1, AURKB, SLC39A8, USP53, ADGRE5, TES, KIF20B, ZNF385A, SNX10, CTSZ, XAF1, TMEM106C, IRAK3, RAD21, ATM, CTSS, CMPK2, CD81, CKS1B, MT1E, HERC5, PCBP1, HMGN1, CST3, KIFC1, ITM2B, NR4A2, SERPINH1, RBM39, IL1B, APOE, KIF15, RPS5, SOD2, SRGAP2B, HMGA1, ANGPTL4, SGO2, PHF19, UBE2J1, LGALS2, ADAM8, DST, ATP13A3, BTG2, NLRP3, SERPINB1, HLA-DQB1, LCP2, SRSF7, DMXL2, PA2G4, LCP1, IER2, EMILIN2, UBE2T, ATF3, CBX5, FTH1, NAMPT, H1-2, MIS18BP1, SRRM2, ACTB, DUSP1, MKI67, APOC2, RIPOR2, ANKRD44, RAB42, CCDC69, LTA4H, HMGB2, MXI1, HLA-DQB2, ANP32B, IFIT3, RGS21, SRGAP2C, AGFG1, NSD2, LY6E, ACTN1, MT-ND3, CCL2, JARID2, TCF19, JUN, DRAP1, ACSL1, LITAF, BASP1, CDC20, MCM4, CYTIP, DDX60L, CALM3, NCF1, LAP3, IVNS1ABP, IFIH1, GUK1, LILRB3, CD93, SOCS3, PPDPF, CCL20, RBM47, MARCO, SNRPD1, PARP1, CRIP1, PLP2, VIM, BOD1L1, CCDC34, DDX21, GCA, MACF1, IBSP, TPST1, PCNA, RAD51AP1, CCNL1, CAPNS1, CCNA2, GGH, C5AR1, CENPE, KDM6B, MT1G, MMP19, DTYMK, HLA-DPA1, BRCA2, PRKDC, ACTR2, HP1BP3, CENPX, STMN1, CENPW, VKORC1, TSC22D2, TSC22D3, H3C8, IL1RN, ZDHHC20, UQCC2, NT5C3A, PDLIM7, MRPL51, FABP5, HMOX1, NKTR, PPIA, ARL4C, CPD, C21orf58, CD55, ICAM3, TCIRG1, GSTO1, HNRNPA3, SQSTM1, NCAPD3, SERPINE1, TLN2, FGL2, CKB, MACROH2A1, CXCL8, ASF1B, LGMN, TACSTD2, MT3, NIBAN1, COTL1, TUBB4B, HLA-DQA1, CPNE3, NFKBIZ, G0S2, ZWINT, IFNGR2, CKAP2L, MYCBP2, OLR1, TPM4, CDK1, IFI44L, H2AC11, CD74, GPI, UPP1, CEP55, UBE2D1, CLEC5A, MT1F, CD44, SLAMF7, GLDN, AREG, SKA2, RSAD2, H2AX, ANLN, GMNN, HBB, PSMB9, DDX51, DAB2, NFKBID, CDCA2, RAN, RETN, CEBPD, FOXM1, HSPB1, ZFP36L2, RPL7, C1QB, RGS16, MT1X, DTX3L, H2AC16, RABGAP1L, KIF23, REL, HMMR, HNRNPU, ATF5, PARP9, TFDP1, FCN1, CSTB, NR4A3, HERPUD1, SPRY1, PHC2, C12orf57, CBX3, TACC3, FCER1A, BTG3, CACYBP, GSTP1, WDR1, TAP1, RHBDF2, IDO1, PMP22, FGR, CXCL10, LMNB1, OTUD1, CX3CR1, FNIP2, FTL, FNDC3B, RPS27, C3, RHOB, TUBA1C, SUB1, DLGAP5, S100A9, GLUL, HILPDA, FEN1, DAZAP2, PLD3, CELF2, RACGAP1, RALA, ARHGDIA, EIF5A, DLX2, PGK1, CKAP2, RGS2, PTPRE, CD48, PFN1, CTSL, SORL1, ST6GAL1, CD1E, RANBP1, FPR3, SEC61G, RNASE11, FUCA1, PTPN12, ASPH, SPINT2, TREM1, PADI2, GBP4, CXCL2, CYP1B1, NCAPG2, TNFAIP3, RPL30, THBD, PARP14, SLC43A2, ADGRG1, MCEMP1, RNASE1, RGCC, LGALS1, OAS3, KIF14, CENPM, STXBP2, OASL, IL10, DSE, HNRNPUL1, PDK4, EGR2, DHFR, APOL6, TUBB, PHACTR1, PNISR, ARHGAP11A, NFKBIA, TGFBI, RPS3A, SMC4, TRPM2, BST2, YME1L1, RUNX3, PLAC8, PPA1, IFI27, LRRFIP1, LMNA, S100A8, OSM, S100A12, GPR183, ANG, SRGAP2, ABCA1, MX1, ENO1, LGALS3BP, NUPR1, CCL4L2, GAPT, JAML, SAMSN1, CSTA
Column: 41467_2022_28372_MOESM12_ESM.xlsx-Sheet1-Supplementary_table_9_Differentially_expressed_genes_in_Myeloid_clusters
Caption: insights into the cellular and molecular heterogeneity of myeloid cells in gliomas, we extracted 83,47**9**  Supplementary Data 9

Genes (865): PIM1, CENPX, CCNB2, IBSP, ARPC2, RBM47, CCL4L2, RPS27, OAS2, TMEM107, HAMP, HLA-DQA2, C21orf58, RUNX3, CLSPN, ISG20, MYL12A, HPCAL1, KIF23, PSMB9, LCP2, ANPEP, ANKRD44, NAAA, HNRNPUL1, OTUD1, SUB1, RPSA, PFKP, LRRFIP1, CD69, SCIN, SELENOP, RGS2, CEBPD, DDX17, GRN, UBE2J1, CDKN2C, MXI1, CYTIP, RRM2, ASPH, CENPM, LILRB1, GRINA, BACH1, APBB1IP, SLC39A8, COTL1, ADGRE5, PRC1, TRA2B, ACTB, MCL1, GLDN, PPIF, BCAT1, LSM5, MS4A4A, GCA, TNFSF10, IER2, CH25H, LMO2, CXCL10, SGK1, MEGF9, PLSCR1, CD1E, RPS10, TNIP1, RAB11FIP1, FGR, LDHB, PNISR, H2AC20, FLNA, DUSP4, VIM, ZDHHC12, TXN, PCLAF, FGL2, MAP3K20, MBP, GBE1, SUZ12, YBX3, BRCA1, RIPOR2, CD44, B2M, CNN2, MZT2B, MT1G, PGD, WARS1, PDK4, PHC2, PTP4A2, RBM39, PLD3, CD163, MT2A, SSB, PLK1, CAPNS1, SPP1, GCHFR, SNX3, CCL5, FANCI, IFIT1, KDM6B, H3C8, ERO1A, C3, GAPDH, CST3, BNIP3L, HLA-DPA1, H1-5, CCL4, KLF4, USP1, DAB2, OLR1, TUBA1C, TCIRG1, EPSTI1, BST2, TOP2A, S100A12, PRPF38B, NMB, VPS29, LTA4H, SDC2, CD74, S100A9, DDX3X, FCHO2, HMGN2, LY6E, DOK2, MCUB, FUS, RILPL2, STAB1, CBX5, GPR183, SAMD9L, FLT1, TOMM5, SQSTM1, GUK1, RAB42, SPATS2L, CALM3, MT1M, HMGA1, MCF2L, MT1X, CCNB1, GLIPR2, GBP4, KIF20B, ADM, LGMN, UQCC2, HMMR, EHD1, TNFSF13B, BTG1, SORL1, CAPN2, PDK1, FABP5, MPEG1, TYMS, H2AC6, MRC1, SERPINE1, SON, NCAPH, JARID2, SLAMF7, CSTA, LGALS3, TFDP1, FAM111A, CHCHD2, RBBP7, PLIN2, SPINT2, CCNL1, HMGB1, RPA3, RANBP1, DHFR, PSIP1, PPM1K, MYCBP2, CD83, RPS24, CCDC69, FN1, TPX2, ARHGAP11A, PGAM1, HLA-DRB5, CCL3L1, MYO1G, PARP1, NR4A1, SMC1A, GAPT, KIFC1, CFD, SET, H3C2, CENPU, C1QB, TRIM22, ATP6V0D1, SRGN, H1-10, STAT1, IDH2, SGO2, PARP9, TNS1, RALA, ARL4A, DUSP2, DDX21, TUBA1B, FCER1A, ACSL1, H2AC12, SERPINH1, CKAP4, ACTN1, IVNS1ABP, IL1R2, RARA, TPM4, G0S2, EGR3, TAP1, CCL2, CACYBP, IFRD1, LTC4S, CSTB, AURKB, GADD45B, FRMD4A, CTSB, H2AX, TKT, VCAN, DDX39A, SLC43A2, ATAD5, S100A10, FNIP2, ARLN, HNRNPH1, N4BP2L2, PDLIM7, CLNK, EREG, PTMA, SGO1, ACP5, EEF1B2, SERPING1, DSE, FBP1, TMEM167A, KLF6, ABL2, LCP1, ARPC5, VEGFA, REL, RGS16, STK17B, CENPA, KLF2, SIVA1, FOSB, SEMA6B, CSF3R, MARCKS, UBE2D1, PPP1R14A, HERC5, HK2, RAD51AP1, ZFP36, THBS1, HILPDA, MMP19, CD300E, NASP, GPNMB, BUB1, FUCA1, CDCA3, PTPN12, LTB, SLC16A10, GMNN, HNRNPA3, ADGRE2, RHEB, CENPF, NFKBIA, SRGAP2C, ACTG1, CD48, CKAP2L, RBMS1, SOCS3, IL1B, S100B, DLGAP5, MXD1, IFIT3, RHOB, CFP, STXBP2, SRRM2, BATF3, SLC25A5, NUPR1, BRCA2, EIF4EBP1, AFF3, FAM107B, AQP9, CD1C, ASPM, RAB13, DNMT1, CTSS, MRPL51, TK1, CENPK, MICOS10, PADI2, ZFP36L2, RAC2, PMAIP1, RAD21, CD52, OASL, HNRNPA2B1, RPS3A, SLC16A6, SELL, SDC3, H1-3, PRKCB, FOSL2, BHLHE41, SERPINB1, DIAPH3, APLP2, PLP2, ATP1B3, CKLF, ACTR2, SCD, SPRY1, SNRPB, HCFC1R1, APOE, TIMP1, DDX60L, SAC3D1, HLA-DPB1, VDAC1, CTSL, CENPW, AHNAK, TAMALIN, LDHA, PRR11, DEK, TMSB10, ANXA2, RNF213, CKAP2, CCL3, CLEC5A, IDO1, HJURP, APOBEC3A, MT1F, PKM, YWHAG, FPR2, MCM7, PNP, CTSZ, SEC61G, NDRG1, FAM162A, SKA2, BIRC5, SH3BGRL3, ZEB2, MEF2A, FNDC3B, TSC22D2, SRGAP2, TES, ARGLU1, EGR2, NUF2, SLC1A3, IL6ST, SLC38A1, IFI6, TCF19, H2AC16, FKBP1A, LITAF, AP1S2, RPL28, H2AC14, SMC4, APOC2, TPST1, DAPP1, DBI, ATF5, ADAR, MARCO, ANP32E, MNDA, RGS1, DAZAP2, CCNH, SHCBP1, ANAPC11, CD93, LGALS9, DUSP1, HELLS, RNASE1, COXFA4L3, DRAP1, CKB, FTH1, S100A4, NET1, ARHGDIA, UBE2C, HLA-DQB2, TUBB, TLN2, FTL, NCF2, TGFBI, PTTG1IP, MZT2A, CDC20, H3-3A, CPD, SNRNP25, MND1, ISG15, C5AR1, GK, NKTR, ATAD2, MIF, LRG1, CLEC9A, DTYMK, IL7R, PPP1R15A, HMOX1, AHR, KPNA2, CTSD, NDC80, CYSTM1, LSM4, PPIA, P4HB, BASP1, CXCL3, NFKBID, RAN, JAML, CDKN1A, BIRC3, ETS2, IFI16, PTGS2, SERPINB9, WDFY4, BTG2, FILIP1L, CCDC34, PSTPIP2, PSMC3, IRF7, PLOD2, PRMT9, TNF, TMPO, PPDPF, IL1RN, GPCPD1, MT1H, SRSF7, LIMD2, BIN1, SLC2A1, SAMD9, BOD1L1, HNRNPU, NUSAP1, KIF22, EFHD2, BNIP3, HMGB3, HBEGF, OSM, GPI, PMP22, CXCL2, LILRA5, ADAM28, ERH, MX2, PARP14, RHBDF2, FPR3, CCR2, DDX5, TMIGD3, SLC40A1, RACGAP1, HMGB2, SIGLEC1, PHACTR1, MARCKSL1, MX1, MT-ND3, PDGFB, PPA1, IL1A, THBD, TCOF1, ATP13A3, ATM, EGR1, ARL4C, ADAM8, P4HA1, ENO1, SGMS2, SDC4, HMGN1, ATF3, KIF14, GSTO1, RETN, BHLHE40, TXNIP, IFI44, NIBAN1, DUSP6, ADGRG1, GBP1, ATP6V1G1, PTPN1, PA2G4, NRP1, JUND, S100A6, IRS2, GGH, TPM3, TAGLN2, HERPUD1, JUN, KNL1, BTG3, OAS3, FEN1, FLT3, PTK2B, ZYX, FBXO5, PFN1, UBE2T, CST7, HIPK2, CMPK2, CSF1, IFITM3, INSIG1, ANGPTL4, TPI1, GNLY, TACC3, CLEC10A, SNRPD1, LGALS1, XAF1, ENO2, RPL7, ZNF385A, IER5, EZH2, ABCA1, RBM3, KIF11, VKORC1, HLA-DQB1, H1-4, DUSP5, SRSF5, IRAK3, CBX3, LGALS2, GSTP1, SLC31A2, CELF2, EMP3, CAP1, UNC93B1, IFIH1, H2AZ1, GTSE1, C12orf57, KLF9, IER3, SMC2, TUBA1A, EMILIN2, DNAJC9, INSIG2, RABGAP1L, SLC6A8, ICAM3, HLA-DQA1, DNAJB1, TUBB4B, GLUL, PLAC8, APOL6, CPNE3, CXCR4, ANG, AGFG1, TYMP, PTPRE, TACSTD2, ESCO2, HSPB1, DMXL2, MAP1LC3B, FCN1, YWHAZ, MYBL2, CEP55, PSAP, HNRNPAB, NUCKS1, H2AZ2, MT3, AREG, H3C4, ARPC4, ACSL3, MIS18BP1, RNASE4, ALDH1A1, WSB1, SFPQ, HLA-DRA, MACROH2A1, DUT, PRELID1, HSPA6, RPS12, YME1L1, ANKRD28, CLEC2B, TREM1, NAMPT, LFNG, AP2S1, PLTP, C1QC, MKI67, RXRA, RPS7, SLC11A1, PSME2, SLC16A3, HP1BP3, IFIT2, BUB1B, PCF11, MCM4, DST, SMC3, PRKDC, CDK1, SLA, POLR2L, ADAMDEC1, C1orf162, EIF2AK2, NAV3, FOXM1, CDCA5, HLA-DRB1, LILRB3, ANXA1, PCNA, MACF1, NCAPD3, DTX3L, APOC1, GPR34, SRGAP2B, LYZ, CTSH, SAMSN1, CTTNBP2, ARL6IP1, MGAT1, LAP3, FAM111B, HBB, IFNGR2, RPS5, IFI44L, SLC25A37, NR4A2, SERPINA1, CX3CR1, MAD2L1, RRM1, FOS, ADAM19, UBE2S, CD55, IFI27, PCBP1, NFKBIZ, SP110, VASP, IFITM2, RIGI, ANP32B, RPL30, CKS2, CENPE, STAT2, H2BC9, SPC25, PHF19, FCGR2B, IFI35, CD109, KIF15, SH3BP5, NSD2, CDKN3, UPP1, CCL20, LSP1, PGK1, UBE2L6, USP53, ZDHHC20, CARHSP1, CD36, SOD2, CSGALNACT2, CACNA1A, JUNB, AURKA, RPS18, IL10, C1QA, CCNA2, BARD1, WDR1, CACNB4, SNRPG, NLRP3, LMNA, LILRB2, NCAPG, RPS23, ASF1B, TNFAIP3, NR4A3, LGALS3BP, OAS1, ACTR3, RNF149, NCAPG2, ITM2B, H1-2, BUB3, EIF5A, MT1E, LMNB1, RGCC, TMEM106C, SLC2A3, MEF2C, CKS1B, NT5C3A, H4C3, IKZF1, EPB41L2, SPTLC2, CD81, CIITA, PTTG1, F13A1, H2AC11, CTNNB1, IQGAP1, METRNL, S100A8, CDCA2, CRIP1, CEBPB, ITGB3BP, STMN1, ZWINT, TSC22D3, NCAPD2, SNX10, TLE3, RSAD2, CYP1B1, PAK1, BCL2A1, NCF1, ANLN, ID2, SDCBP, MCEMP1, CXCL8, ST6GAL1, IFI30, IRF1
Column: 41467_2022_28372_MOESM12_ESM.xlsx-Sheet1-Unnamed_7
Caption: insights into the cellular and molecular heterogeneity of myeloid cells in gliomas, we extracted 83,47**9**  Supplementary Data 9

Genes (8): C4A, C2, C7, C9, C3, C5, C6, C12orf57
Column: 41467_2022_28372_MOESM5_ESM.xlsx-Sheet1-Unnamed_0; 41467_2022_28372_MOESM6_ESM.xlsx-Sheet1-Unnamed_6
Caption: a A schematic summary of the study design. b UMAP projections of **2**  Supplementary Data 2

Genes (459): C1orf56, KLRG1, RPS27A, C1orf21, LEF1, NCF4, GZMA, RPS8, RPS20, APOC1, LGALS3, NFKBIA, ANXA11, APBA2, CD9, ARID5B, EEF1B2, DUSP4, PIK3AP1, CHD7, ACP5, MAST4, IL1R1, ACTB, PLAC8, TOB1, CCL3L1, IGF2R, THADA, EFHD2, PHLDA1, TGFBR3, TYMP, HSH2D, MYBL1, CCL3, CD74, RPS12, DUSP21, TPT1, YWHAQ, CLEC2B, CREG1, MATK, COXFA4L3, SAP30, PELI1, CKLF, CTSB, GK5, CD160, PRSS23, CAPG, UTRN, TLE5, RPLP0, LAIR2, TYROBP, ARL4C, RPS27L, CLIC3, TTC38, ITGA11, ENTPD1, TFDP2, MYOM2, ABCB1, S100A4, FOXP3, MAPRE2, APMAP, CYRIB, TPM4, NFIL3, LAPTM5, SH2D2A, ITGA1, METRNL, STMN1, HSPA6, BATF, RBPJ, SORL1, IL32, STAT3, CD8A, CD8B, SLC16A3, AOAH, GBP2, PPA1, NFKBIZ, PTPN4, OSTF1, FRMD4B, DHRS7, SAT1, CMTM6, CYBA, LITAF, SH3BP5, GZMM, TPI1, GZMK, RPL7, UBE2F, BHLHE40, POU2F2, F5, ZBTB16, ATM, HLA-DPA1, VAV3, KRT81, LYN, THEMIS2, FAM3C, CTHRC1, H4C3, SPRY1, FCGR3A, RPS17, IFITM1, TOMM6, GSTP1, RPS6, IL7R, APOC2, CTSC, CTBP2, IFITM3, TNFRSF25, AGPAT4, KLRF1, JAK1, RPS3A, RIPOR2, PRR5L, SRGN, RPL36A, LAYN, CRTAM, MCTP2, TAMALIN, TBX21, FKBP5, NAMPT, CCND3, TCF25, GNLY, GPR65, KLF3, RASSF1, STAM, PRDM11, RORA, ANK3, ITGB2, SAMSN1, SPRY2, CD38, GBP5, NCOR2, CDC42SE1, DSTN, RHOBTB3, ITGA2B, APOE, KLF2, TES, RPL5, ABHD17A, APOBEC3G, RPS18, SELL, SLAMF1, ICA1, EEF1A1, HIPK2, KIAA0319L, ZNRF1, DIP2A, CD27, PRMT2, HOPX, RUNX2, CD28, SIRPG, ZNF683, MTSS1, CXXC5, PIM2, MAGEH1, CAPN12, SERPINB6, HLA-DPB1, YES1, TGFB1, GFOD1, PYHIN1, FANK1, PDE4D, GNPTAB, CD4, RPL23, NCR3, TUBB, SERPINB1, AKR1C3, HLA-DRB1, CTSA, RIN3, KLRB1, MAL, PLCG2, SH2D1A, H1-4, DUSP2, PHTF2, KLRC2, S100A11, CTLA4, XCL1, FCRL6, CD247, ASCL2, LYST, MTHFD2, CD300A, HCST, KRT86, SEPTIN7, RPL38, RPLP2, RESF1, LIMS1, LMO4, S1PR5, ALOX5AP, CD63, CMC1, LPCAT1, IGFBP7, RPL9, GPR183, TNFAIP3, TPST2, PTGDR, RPL30, PTGDS, TXK, ADGRG1, PLEK, ENO1, RPL39, KLRC3, TNFSF9, XCL2, TCF7, IL6R, ADGRG3, HAVCR2, IFNG, RPS16, NME2, XBP1, MYO1F, IL6ST, YPEL1, PGK1, IL18RAP, MT2A, PCLAF, MAPK11, LAT2, RPL34, IRF8, BTG3, LTB, TNFRSF9, SOD1, TFRC, FKBP11, DUSP16, CCR7, TMEM123, GPR171, KLRC1, PRDM1, SOX4, TBC1D4, CEBPB, GSAP, ADAM19, RNASEK, RPSA, PLEKHG3, GADD45A, NCAM1, FGR, HMGB2, RAP1B, FOS, RAB11FIP1, CTSW, CCL20, KLRK1, IL2RA, LDLRAD4, FCER1G, CCL5, TNFRSF18, HMGN3, TMIGD2, SRGAP3, IFITM2, RTKN2, C1orf162, FTL, FGFBP2, OSBPL5, PTPRE, SPON2, KLRD1, RPL3, RPL17, IGFBP2, CHST2, UCP2, CXCR6, ZEB2, PBXIP1, RRBP1, SH2D1B, CEBPD, CD40LG, MBP, PRF1, CX3CR1, CHST12, CD226, H3C4, GABARAPL1, RPS5, TIMP1, IKZF2, CPD, TLE1, CD55, CCNG2, RPL22, PGAM1, GLRX, SYTL3, PMAIP1, ITGAM, RPL11, RPL13A, PTPN13, TNFRSF1B, CRYBG1, DUSP5, HPGD, MT1E, CREM, RPL21, BEX3, NCR1, ABCB11, G0S2, PLAAT4, TMEM167A, SOCS3, SLAMF7, EOMES, VIM, BIRC3, GABARAP, CEMIP2, CTSD, S100B, MAFF, GAPDH, CD7, CCL4, PHACTR2, ICOS, MAF, KIR2DL1, CST7, ANKRD28, SNX9, PKM, SPATS2L, CTSH, ID2, BIN2, RUNX3, GZMB, SPP1, STING1, ITM2C, NKG7, LYAR, CSF2, DAPK2, MVD, IKZF4, GADD45G, PDGFD, YBX3, GNG2, ANXA1, RPS4X, RGS1, ABI3, CEP78, RPL31, CCL4L2, GPATCH8, RPL32, KIR2DL3, CARD16, PTPN12, CLNK, NFE2L2, CD47, UGP2, RPL37, KIR2DL4, PCID2, ZFP36, VMP1, MAP3K8, GZMH, RGS2, AREG, IL2RB, CD6, SYNE1, TXNIP, FURIN, CD72, SAMD3, SPOCK2, DNPH1, RASSF4, RPS13, CORO1B, LAG3, CD81, C12orf75, TNFRSF4, NUDT16, MAPK1, TIGIT, CCR6, EEF1G, MCAM
Column: 41467_2022_28372_MOESM10_ESM.xlsx-Sheet1-Supplementary_table_7_Differentially_expressed_genes_in_T_cell_clusters
Caption: (Fig. 1b, Supplementary Data 2) identified 8 clusters (Fig. 3a–c, Supplementary Data 6 and **7**)  Supplementary Data 7

Genes (450): PMAIP1, CTSD, MAPRE2, PIK3AP1, TYMP, PTGDR, PTGDS, ARL4C, SH3BP5, RPL9, RPS27L, SAP30, TUBB, APOC2, POU2F2, KRT81, RPL23, CEBPB, IL6ST, LDLRAD4, HLA-DPA1, CCL4, HOPX, KIR2DL4, CHST12, KLRB1, XCL2, RPL30, RHOBTB3, SH2D1B, DAPK2, GPR65, TMEM123, RPL34, MT1E, S100A11, ITGAM, RPS20, CCND3, CD160, CD81, F5, EEF1A1, DUSP5, ITM2C, NFIL3, BIRC3, PBXIP1, GSAP, DUSP16, TNFRSF9, FGFBP2, CTSW, DNPH1, TPM4, RPS18, CCL5, CXXC5, HMGB2, MAST4, HAVCR2, LITAF, CMTM6, BIN2, FTL, S100A4, GK5, CD28, RPS4X, LIMS1, CD6, DUSP4, PTPN12, FGR, IL18RAP, SAMD3, S1PR5, GZMM, RPL36A, GZMK, TOMM6, RPL13A, DIP2A, KIR2DL1, SOX4, PLAAT4, RASSF1, FCGR3A, MATK, TMIGD2, CTSH, PLEKHG3, MAF, IKZF2, LMO4, RGS1, ANK3, SPON2, TNFSF9, PIM2, CREM, CD300A, GADD45A, RPS6, YPEL1, CD9, CLEC2B, KRT86, KIAA0319L, HLA-DPB1, ABI3, KLRC1, SH2D1A, CRTAM, MBP, EEF1B2, PRR5L, YBX3, CD74, SLC16A3, RPL31, SPOCK2, FAM3C, EFHD2, RASSF4, OSBPL5, LAYN, TNFAIP3, S100B, CTLA4, CCR7, TTC38, LAT2, RGS2, KLRD1, HSPA6, MYOM2, MTHFD2, TYROBP, SLAMF7, APOE, IGFBP7, TMEM167A, TGFBR3, BEX3, RPS12, NFE2L2, TPI1, LYAR, PHACTR2, DUSP2, PELI1, CD47, ITGA1, GAPDH, RPS8, PCLAF, CEP78, PTPRE, MYBL1, SPATS2L, CKLF, FCER1G, GZMB, IRF8, TPT1, RPS16, CPD, ARID5B, ITGB2, SNX9, FOXP3, CST7, EEF1G, TLE5, JAK1, TBC1D4, CTSB, NCR3, THEMIS2, BHLHE40, TNFRSF1B, PRSS23, DSTN, RPL5, CD27, ZEB2, RTKN2, GPATCH8, CYBA, MAGEH1, IGFBP2, MT2A, ANKRD28, PLCG2, GABARAPL1, C12orf75, KLF2, IL7R, CTSC, LYN, MAL, SLAMF1, RAB11FIP1, APOBEC3G, SYNE1, FANK1, IL6R, PTPN13, SPRY1, CRYBG1, MAPK1, PLAC8, APOC1, VAV3, IL32, CD226, SORL1, RAP1B, PGK1, CTBP2, IL2RB, RPL22, CTHRC1, SYTL3, ATM, GABARAP, NKG7, METRNL, ANXA1, FURIN, LYST, FKBP5, HMGN3, PLEK, ADAM19, RPS5, KLRF1, PRMT2, CLIC3, STMN1, ZNRF1, NCAM1, TES, GZMA, APBA2, CD55, CD7, AREG, SAT1, C1orf21, KLRC2, XBP1, ABCB1, CCL3, CAPG, CD40LG, H3C4, HSH2D, CREG1, UBE2F, CX3CR1, KLRK1, CD63, RPL11, AKR1C3, CCR6, CTSA, ZFP36, GNPTAB, HCST, RPLP0, ABHD17A, VMP1, GBP5, MTSS1, RPS27A, NME2, CEBPD, FOS, SAMSN1, TLE1, ICOS, RPL3, FRMD4B, TNFRSF4, FKBP11, CD8B, GLRX, THADA, RBPJ, RESF1, UGP2, TPST2, H1-4, RPS17, IL2RA, KLRC3, CHD7, CCNG2, ADGRG1, MYO1F, SOD1, MAP3K8, TNFRSF25, PYHIN1, ALOX5AP, TIMP1, MAFF, GNLY, CAPN12, ACP5, SEPTIN7, HPGD, CCL20, RPL7, CYRIB, SOCS3, LTB, PPA1, IFNG, STAM, NFKBIA, TFDP2, IKZF4, C1orf162, SERPINB1, RPL39, PTPN4, C1orf56, RIN3, CARD16, TAMALIN, RUNX3, NCR1, RPS13, LEF1, H4C3, PDGFD, NFKBIZ, GBP2, UCP2, SRGN, TBX21, CD38, AGPAT4, RPSA, GPR183, STING1, GFOD1, ENO1, SPRY2, IFITM2, RPLP2, PCID2, SH2D2A, CLNK, CORO1B, PKM, YES1, TCF7, NUDT16, TCF25, LGALS3, CEMIP2, CCL3L1, CCL4L2, GSTP1, AOAH, ID2, MVD, COXFA4L3, CD4, SERPINB6, RPL38, IFITM3, PGAM1, CMC1, LAG3, RPL32, LAPTM5, IFITM1, NAMPT, TNFRSF18, GPR171, RPL21, GADD45G, ASCL2, YWHAQ, SIRPG, EOMES, ICA1, APMAP, CD247, CSF2, BATF, G0S2, MCAM, LPCAT1, RUNX2, IGF2R, CHST2, GZMH, PHLDA1, RPL17, KLRG1, PHTF2, FCRL6, IL1R1, TXNIP, RNASEK, OSTF1, KIR2DL3, HIPK2, VIM, PDE4D, KLF3, PRF1, CXCR6, SPP1, BTG3, RPS3A, DHRS7, XCL1, NCF4, RRBP1, HLA-DRB1, RPL37, UTRN, ZBTB16, TXK, TOB1, SRGAP3, LAIR2, CD8A, ENTPD1, TIGIT, RIPOR2, MCTP2, PRDM1, ADGRG3, RORA, SELL, STAT3, ZNF683, GNG2, TGFB1, NCOR2, ACTB, CDC42SE1
Column: 41467_2022_28372_MOESM10_ESM.xlsx-Sheet1-Unnamed_7
Caption: (Fig. 1b, Supplementary Data 2) identified 8 clusters (Fig. 3a–c, Supplementary Data 6 and **7**)  Supplementary Data 7

Paper: PMC8828877 (part 1 of 2)
